Source: Rummagene, which extracts columns of genes from supplementary tables. Genes are given as human symbols even where the study used another organism, and not in the table's order.

Genes (16): ICOS, DKK3, IL22, IL17A, CSF2, IL7R, CCR6, SLAMF1, CCR2, BLK, TOX2, CD163L1, IL17F, CD44, MAF, SOX13
Column: ACEL-19-e13099-s001.docx-1-Gene
Caption: in aged mice, which was similar to the spleen CD4+T and NKT cells (Figure **S1**)  Click here for additional data file

Paper: PMC6996947
